Paper: PMC13623465
Gene lists read by software from the paper's tables and supplementary files (Rummagene). Names were converted to human gene symbols, whatever the organism studied; row order is not kept.

Column: v1.xml-Table_3-Groups
Genes (5): C2 C3 C4A C5 C6
